Gene lists read by software from the paper's tables and supplementary files (Rummagene). Names were converted to human gene symbols, whatever the organism studied; row order is not kept.

Genes (54): GANAB, IVD, GNL2, MTCH1, AHCY, COX7C, OAT, ADSS2, AGAP3, STAU1, GNL3, ATAD2, PDIA4, KRT8, TPD52, GSS, HMG20B, GCLC, PRPS2, UFM1, ARPC3, EPRS1, COX5A, GNB2, SLC16A1, MBNL1, RAB8A, SNAPIN, CASK, KPNA3, TUBE1, NCBP1, THOC1, MATR3, VPS52, MPV17, ACTG2, TUBB, MAST1, RAN, MRPL57, TM9SF2, KRT19, F2, JUP, SDHB, ATP5IF1, SRRM1, CMPK1, ILK, KRT7, TAX1BP3, TAX1BP1, SYMPK
Column: 1476-4598-5-20.nxml--Gene_symbol
Caption: largest differences in 5-FU-induced expression in the cell lines with different resistance levels (Table **2**)  Differential gene expression in parental HCT116 and 5-FU-resistant cell lines: additional affected regulatory pathwaysADSSATPIF1ATAD2CMPKGNL2GNL3MATR3MBNL1PRPS2TNRC8EPRSGNB2HMG20BSRRM1STAU1SYMPKTHOC1ACTG2ARPC3F2ILKJUPKRT7KRT8KRT19MAST1TUBBTUBE1AHCYGANABGCLCGSSIVDMRP63OATCENTG3ERP70KPNA3MTCH1NCBP1RAB8ARANSLC16A1SNAPAPTAX1BP1TAX1BP3TM9SF2TPD52UFM1VPS52COX5ACOX7CMPV17SDHB

Paper: PMC1524802
